Paper: PMC9474673
Gene lists read by software from the paper's tables and supplementary files (Rummagene). Names were converted to human gene symbols, whatever the organism studied; row order is not kept.

Column: v1.xml-Table_2-Germline_Genetic_Mutation; v1.xml-Table_3-Scenario; v1.xml-Table_4-Scenario
Genes (7): ATM, BRCA1, BRCA2, CDKN2A, PALB2, STK11, TP53
